Source: Rummagene, which extracts columns of genes from supplementary tables. Genes are given as human symbols even where the study used another organism, and not in the table's order.

Genes (5): KIT CD34 SMN1 BCL2 PECAM1
Column: autopsy-11-e2021320.nxml--IHC_markers_1
Caption: of nodular hyperplasia; no evidence of papillary carcinoma was noted. On immunohistochemistry (IHC) assessment (**Table 1**)  Immunohistochemistry findings in the index caseSMADesminCD31CD34CD117BCL2S100+VimentinKi-67

Paper: PMC8387080
